Source: Rummagene, which extracts columns of genes from supplementary tables. Genes are given as human symbols even where the study used another organism, and not in the table's order.

Genes (1236): GTF2H5, SNRPG, DSE, TRIB1, SLC8A1, CMAS, ZNF706, EID1, GPR84, CYB5R3, SRP72, APOL1, TSPO, SLC25A19, TOR2A, GNAI2, PTPN2, SREK1IP1, MTMR6, LSM14A, MGAT1, MPV17, EEF2, RB1, CD40, SEC14L1, IRAK4, PRKAR2A, RTF1, NBEAL1, PPP1R15A, UQCC5, MRPL11, PTGS2, ZDHHC7, ATP6V1C1, ATP5PO, RPL15, ATP6V1A, NCOR1, MAFF, NUCB1, CHMP4A, KCNN4, NCF2, RELA, PPP1R11, HSD17B11, IFNAR2, STX10, ATP5MC2, SMAD2, PILRA, LYZ, CYBA, ITM2B, ATP5MJ, MLEC, PSENEN, N4BP1, FXYD5, PSME2, H2BC12, RNF181, CREG1, HLA-B, HMG20B, TYMP, COXFA4L3, RWDD1, RAPGEF1, COXFA4, PIM1, FCGRT, EIF4E, IRF7, MRPL20, ACAA2, ANKRD13A, EREG, ENOPH1, ERH, EXOC7, SLC7A11, SERBP1, CXCL2, PLEKHB2, CDC42SE1, ARL6IP4, RHOC, S100A8, OSBPL8, CD47, SCNM1, PSME1, CYB561A3, BID, ACOD1, RPL37, TPP1, TMEM59, GSAP, PA2G4, HEXB, FTH1, GADD45GIP1, EDF1, MANBAL, PPP1CA, CHD9, GSTK1, CD53, SQOR, SLC31A1, RILP, ANKRD22, BRI3, FAU, RRAGC, HINT3, PCMT1, GBP1, CFDP1, APEX2, GMFG, MRPS15, HSBP1, GLMP, TCEAL8, STXBP2, NAA20, EVI2A, BORCS7, EIF5A, ARPC1B, UBE2L6, LSM1, WASF2, NCSTN, RAB11B, PIM3, RPL35A, HLA-DQB1, TAF11, LST1, TKT, CAP1, ATP1A1, MANF, EDEM2, RPS15, SAV1, DNAJA1, IL4I1, IDH2, ID2, QKI, SRD5A1, SNX6, PDLIM7, YTHDC1, NABP1, DUSP3, NUDT14, TNFSF15, RALY, LAT2, FYB1, TPGS2, CTSB, AP1S1, RNF130, RASSF5, NUDT4, GPR137B, LSM4, LTA4H, GRB2, CLTA, DOCK2, RALA, RNF135, CALM2, COX6B1, SUN2, PLPBP, HLA-A, THAP7, RNF115, NDUFC2, SMIM30, NDUFB10, NLRC5, PSMD9, DCTN2, GPAA1, PCBD1, CUEDC2, PRKAR1A, SDF2, GAS2L1, CYC1, LSM10, NDUFA6, S100A6, CLIC1, TRIQK, STX7, MAD2L2, CYRIA, SRI, COTL1, RNASET2, CALM1, IAH1, STOM, IL13RA1, NCOA4, LAMTOR1, NEU1, SLC43A2, NDUFB6, KRTCAP2, DEGS1, TSEN34, SAYSD1, TMEM205, ATP5F1C, CSTF2T, CLTB, FTL, HSP90AA1, LMAN2, DYNLL1, TOM1, ARL6IP5, EFTUD2, SETX, HLA-E, MRPL24, CAPNS1, DSTN, RER1, CCND3, INHBA, UGCG, UBN1, MYO1G, NT5C2, LRRC25, UQCR10, RAB5IF, TRAPPC2L, PSMB10, COMT, ZNF106, FAM241A, VDAC2, FKBP15, BANF1, PEDS1, CALM3, SELENOH, MCUB, PRELID1, MARCHF1, MPEG1, PSMG2, MIEN1, MED1, SERPINA1, SP110, MPHOSPH6, EIF2AK1, SMPDL3A, CAT, RAB31, ZNHIT1, ABCA1, RAD23A, PMP22, ITGB1, RNH1, MT1G, RHOA, MGST1, RHOG, PFKFB3, ATOX1, PRMT2, FXR1, DYRK1A, ELF1, SDC2, SERF2, LYSET, VAMP8, CFP, BTG1, PSMB3, SNRPD1, ARHGDIB, ARNT2, CCM2, RELB, BPGM, SNRPF, PKM, ABHD3, KPNA3, ASAP1, ALOX5, ACYP2, RPS5, NDUFS6, TMED5, SNX3, PSMD13, SLC25A6, PDLIM5, BAG5, GANAB, LAGE3, ENY2, SMAGP, UBE2E2, EPB41L3, TMED4, KDM5A, CST3, LITAF, CHCHD5, COX8A, ACTN4, PSMD10, CMTM3, JTB, UBE2J1, RPL12, CSF2RB, DAB2, SPATS2L, TSPAN14, P2RX4, EYA3, SIPA1L1, RPL36A, TCF7L2, TBC1D23, SAMD9L, MVP, PFDN6, MRPS6, LMO4, CCR1, ORMDL2, RAB35, PNISR, CDC26, EMP3, VDR, ZNF688, HCFC1R1, LLPH, CSTB, RSRC1, RESF1, IL10RA, MMP9, APH1B, NDUFV2, C3AR1, TMX1, TGFB1, ARPC2, KIFC3, CACYBP, LRRFIP1, NMI, CHD2, PNKD, ACADVL, GAS7, CAMLG, MARCHF7, EMP1, ARHGEF40, UBE2A, CTBP2, PSMD1, COX16, DGCR6L, CD68, ACP5, DDAH2, FKBP4, ELOB, CTSS, RNF213, C1orf122, IDO1, ANTXR2, NMT1, ATF3, WIPI1, GLUL, DDIT4, CTSZ, DBI, CDC42, UBE3A, SAMHD1, CLEC4A, KDM7A, NOP53, PCNX1, COP1, BAX, MARCKSL1, CSRP1, RPS4X, TPMT, ATP5PF, MIIP, SERPING1, GNPTG, SERTAD3, TOP1, TNFAIP2, HADHA, JOSD2, TCIRG1, VPS29, CCL7, EIF6, CXCL1, CD58, PDSS1, SCAND1, TMEM138, ZFAND6, HM13, RALBP1, POLR1D, IL6ST, HSPB1, EMC10, TNFSF13B, ATP6V1E1, CALR, AP5B1, IL1B, OGFR, DYNC1I2, ADRM1, FAM174C, PRDX1, NDUFS4, LSM6, SPPL2A, CISD3, PTGES2, CTSL, SFT2D2, DYNLRB1, DNASE2, CHMP3, RBX1, VTI1B, PRDX4, EFR3A, CTSC, RPS29, RPS6KA1, OAZ1, SP100, TBCA, RGCC, IQSEC1, AMDHD2, DNAJC15, NSFL1C, VMP1, THOC7, ISCU, MICA, SMCO4, NECTIN2, TMEM167A, FLOT1, FAM50A, MOB1A, OAZ2, PDXK, FKBP8, ARHGAP24, RPL6, SASH3, S1PR4, LGALS1, SLC27A3, IRS2, HLA-F, GBP5, APOL6, PTGR1, MYL6, TMED9, MCRIP2, MT1E, PIK3CD, ATF5, NDUFC1, GPX4, CD46, IMPDH1, DYNC1LI1, SS18L2, CYTH4, BABAM1, OSTF1, GRINA, B2M, ACVR1B, HLA-DQA1, CCL2, PAK2, CYRIB, RPS19BP1, CNIH4, ARHGAP18, CCRL2, ETHE1, FURIN, PGAM1, CD99, RPS18, SLC41A2, NAGA, DNMT1, IFI16, MAP7D1, IRAK1, PDIA3, IFIT3, RPL8, ACSL4, RPLP0, MXD1, FCGR2A, TMEM14C, CIAO2A, OPTN, UBE2F, PNPLA6, CD74, PDCD5, ALCAM, NFKBIA, S100A4, NDUFA8, PPIB, VNN2, SLC39A8, IGSF6, GABARAP, LAMTOR5, DHRS7, PSME3IP1, HCK, HPCAL1, BLOC1S2, DOK3, MT-CYB, RGS19, DHX8, RTN3, GAPDH, PTPMT1, KDELR1, KHDRBS1, SPTY2D1, AIF1, OS9, AUP1, TSR3, SRRM1, CD59, SNRNP25, TMCO1, SERPINB1, DNAJC7, MT1M, SBNO2, SNAPIN, CDCA4, KPNA4, STK17A, PYCARD, TIMMDC1, TUBA1A, RAB7A, HSP90B1, LYN, DICER1, EHBP1L1, REEP5, GAPT, PARK7, PGLS, ATP6V1F, MRPL23, MFSD1, H1-0, SELENOT, IL10RB, CASP1, JUNB, LAMP1, HLA-DRA, RPL19, TMEM126B, MCOLN1, MKRN1, CCAR1, BLOC1S1, PFDN1, MEGF9, ATP6V0D1, IL18BP, IQGAP2, RPSA, NICOL1, ACSL1, MRPL28, NECAP2, TRIR, ADAM9, WDFY1, TALDO1, IRF1, RPS19, TMSB10, PDIA4, CLIP1, SUCLG1, COQ10B, MBOAT7, HOMER1, VRK2, FRAT2, NOAZFP, ERP29, IFNGR2, NDUFB3, GALNT1, ADAP2, UCP2, KPNB1, YBX3, SPTSSA, H3-3A, NPL, HLA-DPA1, SNAP29, PSMB2, DNPH1, CFD, ADAM17, PARL, ABR, RGS10, CD151, SPINT2, NTAN1, BST2, NDFIP1, SLC25A39, CBX3, NDUFB1, VAPA, TPM4, CYBB, MCMBP, CPM, SNX8, CNDP2, BABAM2, ACTB, TMEM33, DRAM2, SERP1, DNM1L, EIF2S3, FOSB, MACROH2A1, ALKBH7, TMOD3, SAT1, SAP18, ZNF800, FCER1G, SLC1A4, SDHC, ANXA1, KIDINS220, TMEM165, RPL27A, RPS9, PRR13, S100A11, ATG3, TMEM9B, SETDB2, NCKAP1L, SLC35F6, LILRB2, ORAI1, UQCRQ, ADI1, NUDT22, PNRC1, UBB, APH1A, TAGLN2, NENF, DRAM1, EPSTI1, ACTR2, AHSA1, GLIPR2, ARPC3, RPS7, GBP4, MRPL52, CSF1R, AGTRAP, CHCHD3, ARF4, STMP1, EIF3E, RHOH, PTTG1IP, LIMD2, ARPC4, CAMTA1, PABPC1, RABAC1, GNB4, HLA-C, SOD1, COX17, RDX, YBX1, ARF3, NOP10, IFI35, MED13, PDE4DIP, KLHL6, ADIPOR1, GPR108, STX12, LSP1, SLC39A1, TMEM208, SNX20, RRP1, PGD, UBL5, BET1, RPL17, COMMD8, LCP2, RPL18, TMBIM1, CIRSR, RPL4, RNF145, NPM1, DMXL2, DOK2, RPLP1, CCT5, FDX1, ADM, TGFBI, VMA21, ZBTB17, SAT2, TRAPPC3, STK10, EMC7, OGT, HMGN1, USP12, TLN1, SKP1, CAPZA1, PSMB6, PSMA6, CYBC1, EEF1D, ATP1B3, DAP, ENSA, SH3BGRL, PACSIN2, APOL3, NUP62, IKBKE, TMED10, SFT2D1, RPL7A, RPS27, GNB1, TMBIM6, RRAGA, DPYD, SLC31A2, HNRNPA1, ITGA5, SOD2, EIF4A1, SNX17, IRF8, PPFIA1, TXNDC17, IFI6, NACA, RPS27L, RAB8A, TNS3, ATP5PD, TAF12, DENND10, ERCC1, MSN, PHB2, COPZ1, ABHD12, HCLS1, HLA-DRB1, CXCL16, SRP14, BTF3L4, CEP170, RAB20, CEP15, KYNU, LAPTM5, ARPC5, TNFRSF1A, CTNNBL1, SCP2, PLP2, CHCHD10, TADA3, PLIN3, ESF1, CAPG, CHM, SLAMF7, SYNGR2, C14orf119, LYSMD2, PPT1, ATP5PB, PSMD8, NDUFA3, IL1RN, EIF3K, DNAJC3, EIF3M, PSMA5, CD14, SRP9, TGOLN2, MRPL51, NUB1, SIRPA, LACTB, NAAA, BCKDK, SLC2A6, CCPG1, GRN, NDUFB4, ICAM3, HDAC1, GNA15, CARD16, PSMB1, SNX10, LHFPL2, HACD4, ORAI2, POLR2B, MMP24OS, AGTPBP1, SLC25A24, TMEM179B, PGK1, TRAPPC4, PCBP1, SENP6, GNPDA1, CSNK2B, UQCRC1, PRDX3, DFFA, NPC2, NDUFB11, NUBP2, CDK4, TARDBP, RAMAC, ATP6V1B2, LEPROT, S100A10, ADAMDEC1, DERA, FPR1, TMEM259, P2RX7, ARL11, PSMB9, MRPL13, DNPEP, SDF2L1, LSM3, ATF4, TOR3A, PTPRE, MIDN, LRP10, ASAH1, MESD, QSOX1, RNASEH2C, DOK1, NR3C1, PTPN1, HLA-DPB1, DGKZ, CFL1, FNIP2, NKG7, TLR8, CAST, LILRB3, PDIA6, LILRA6, HNRNPM, G3BP2, RPL23, MSRB1, MS4A7, SCFD1, IFNAR1, IFI27L2, RFX5, VMA22, UROS, ITPRIPL2, S100A9, ATF6B, RNF13, TMEM51, WBP1L, CMTM6, MT1X, NDUFAF3, PLSCR1, GALNT2, RPL18A, MORF4L1, ATP6V0E1, IL6, CHMP4B, NCF4, MPC1, TYROBP, NFIC, IFI30, GCA, CYSTM1, SEPHS2, RPS13, STAT1, RBIS, PPDPF, PLCB2, RAC1, TMEM14B, KCTD12, PSMA4, GLRX, CMPK2, UBA52, TMSB4X, SLAMF1, ZNF511, MYD88, FAM219B, PSMD4, UFD1, ANXA11, GSTP1, TGM2, CYP1B1, ALDOA, DRAP1, RALGDS, AKR1A1, ACP2, RNF7, NDUFA2, GNB2, UNC93B1, TRAPPC1, GTF2H2, DUSP23, PRKCB, SLTM, GNAQ, MRPS18A, ABHD5, CD82, ZEB2, ATP6V1D, RPL32, GGA1, PFN1, PHLDA1, RNF11, CYP27A1, ITGB1BP1, ARLN, RARA, KCNE3, PPM1N, TMEM147, HNRNPA2B1, GABARAPL1, RAP1A, UBE2E1, MYOF, GLIS3, MRPL18, ARRB1, UTP18, LILRA2, POLK, LGALS3, RPS2, SUMO3, CD63, PAPOLA, PSMC2, TAPBP, SAMSN1, ACAP2, YWHAE, DAD1, CALCOCO2, HSD17B10, PRDX5, MYL12A, POR, PFDN5, LUC7L3, AGPAT2, VCAN, ZFP36L1, TP53INP2, FCGR3A, CLEC7A, CHST11, BZW1, SUMO1, LEMD2, HMGN2, CFLAR, POLD4, MORF4L2, SSNA1, SHKBP1, RPL29, TUFM, LMNB1, DCXR, RAB2A, SPG21, WARS1, ANAPC13, SNX2, VAMP5, MDH2, VKORC1, MAFB, RAB32, IQGAP1, ANXA5, RPL22, BSG, YWHAB, YWHAG, ATP5MC3, SCPEP1, SH3BP1, WAS, GBA1, LIMS1, RASSF4, HNRNPH2, TUBA1B, SH3BGRL3, TFRC, LAP3, MT1F, EFHD2, SEC24A, CORO1C, MAP3K7CL, SECTM1, PAPSS1, PIK3AP1, BCL7B, ATP6V0B, RHOF, PIN1, RPL27, DNAJB11, UBE2D3, SLC25A37, PRMT1, CRELD2, NUP214, LILRB4, GNS, PPCS, GM2A, SOCS1, VAMP3, MTCH2, CBX6, ERO1A, CTSH, SERPINB2, FRG1, SMIM14, RRAS, OAS1, RXRA, SLC16A3, MICU1, OSTM1, NECAP1, FBXO6, SPI1, JARID2, UBE2L3, SEC11A, WDR83OS, HIGD1A, M6PR, CAPZA2, HLA-DMA, SPCS1, LILRB1, TMEM219, PSTPIP2, CLEC12A, ACTR3, LRRK2, RPL10, LTBR, RAB5C, NINJ1, NDUFA1, UBE2Z, CXCL8, EVI2B, CSTA, EEF1B2, PSAP, TMED2, DPY30, MT1H, IRF2, MICOS13, MRPL57, LY96, TBCB, GPR65, NCF1, GK, RAB27A, IFITM3, ATP5F1A, AP2S1, PLA2G7, PAXX, CNPY3, LRPAP1, KRT10, RAB10, FGR, HPS1, RAB1A, PPP1R7, NAIP, MAPKAPK3, CXCL3, NOPCHAP1, CXCL5, POLE4, COA6, SNF8, CCL20, TIMM8B, ERGIC1, GPSM3, CDKN2D, ANXA2, PPP1R18, B4GALT5, RPS6KA3, CISH, RPL41, WAPL, ILK, NUCKS1, RBPJ, AAK1
Column: 41467_2022_30893_MOESM14_ESM.xlsx-TMEM176B-Genes
Caption: QTLs, we observed an interaction between genotype and stimulation condition (Fig. 4a, Supplementary Data **11**)  Supplementary Data 11

Genes (86): GNA13, ATP6AP2, G6PD, CKS1B, CD63, FAM174C, SETD3, SLIRP, RHOH, ASPH, NIBAN2, ARPC2, WSB2, PGD, REEP3, PAK2, TMED5, NUMB, TCF25, ABL2, PSMA7, SPG21, PDLIM2, HMGN1, MTHFD2, COX8A, UBE2J1, SPCS3, SLAMF8, AK4, MT-ND4, AP2S1, RTN4, SSNA1, HLA-F, CLIC4, PPP1CA, RNF181, PHACTR2, IL17RA, RHBDD2, SRSF9, CKLF, ATP6V0A1, TPT1, RAB31, TMED2, FAU, CHST11, BCL6, LAMTOR4, JTB, RAB5IF, ITGB2, ATP5MC1, NIBAN1, SEPTIN9, PAPSS1, SH3BP5, CD274, CNEP1R1, SLC1A3, RAC2, ARPC4, FTH1, ATP6V0E1, ITGB1, NPC1, SH3BGRL3, BLOC1S2, CCR1, N4BP2L2, NANS, TXNRD1, SEC61A1, MYDGF, HNRNPA3, SEC11A, SLC50A1, ATP6V1G1, NEK6, POMP, TAOK3, BCL2L1, NFKBIA, YBX3
Column: 41467_2022_30893_MOESM14_ESM.xlsx-ZFAND2A-Genes
Caption: QTLs, we observed an interaction between genotype and stimulation condition (Fig. 4a, Supplementary Data **11**)  Supplementary Data 11

Genes (754): NASP, RNF149, CLEC2B, ARHGAP15, DBNL, PDAP1, IKZF1, RPS27, TNFRSF14, CHORDC1, RPL29, PILRA, POLD4, MT-ATP6, EIF5, HSP90AB1, PML, PLAC8, RNASET2, S100A12, GLUL, TUBA1B, RTRAF, NHP2, MS4A4A, ARPC1B, VASP, CTSL, BCAP31, RNF135, SRGN, MAPKAPK3, TNRC6A, SLC25A3, IVD, REEP5, VAV1, RPL3, CAMK1, RPS10, TMOD3, EEF1A1, LYN, CNBP, PFDN2, RPS23, BUB3, CNOT8, COMMD8, HERPUD1, SLC25A6, RACK1, PPIG, C11orf58, CD74, MAFB, DDX5, ABT1, TRAM1, SRI, RPS15, PFKL, LILRB2, COPE, NEK7, SRSF7, SYNGR2, SPI1, RAB14, RPL15, HNRNPC, PAN3, MAP3K1, CD300E, MARCKSL1, RPL11, RHOC, SH3BGRL3, WARS1, RPL24, COX7B, CYTIP, HOOK3, EVI2B, RPS27L, SLC31A2, LDHA, STAT5A, HLA-DRB1, NAP1L1, GABARAP, DNAJB1, UBB, UQCRB, UBR2, GRB2, ATP1B3, CALHM6, C8orf33, DRAM2, PPDPF, POLR2G, MRPL18, CAPNS1, ACTR3, LILRB4, PTPRC, DALRD3, STX11, ASAH1, C9orf78, PDCD2, HMGN2, MBD2, PGK1, RHOG, PHTF2, C1QA, HSPE1, NT5C3A, EZR, PSMB1, CNDP2, COX5B, CALM2, MAGED2, ALOX5AP, SUMO1, LNPEP, TMEM87A, TPPP3, YBX1, PHF3, PRELID1, UQCRFS1, IK, MED4, PPP4R3B, HCK, ATG3, SERPINA1, POMP, CEPT1, SPATC1L, PSME2, DEDD2, CD47, CALM3, DMAP1, RPS29, FCGR3A, STXBP2, MDM2, CORO1A, GNG2, CD79B, LILRA5, SPSB3, C19orf53, TRIM44, VAPA, HNRNPDL, MTHFS, PLAAT4, SAFB, NEDD8, RPL34, EVL, VPS28, UBE2D3, SMARCB1, GNAS, ISG15, AP3S1, ACAA2, SH3BGRL, HIGD2A, FGR, PPP6R3, PSTPIP2, SIGLEC10, MRPL44, LILRB1, DNAJB6, G0S2, RPS18, COXFA4, LRP10, PPIB, PPP1R7, BLTP3B, RPS19, BST2, RGS10, JPT1, PLPBP, SLC25A39, PSMB3, DGUOK, CPPED1, CD68, RPS20, ATF4, TSTD1, EIF3E, C18orf32, XPO7, DAP, YTHDF2, WDR13, FCGR2A, ANP32A, HECTD1, GAK, CHM, RPL28, TPI1, S100A4, HAVCR2, ARAP2, SARAF, GPS1, GCH1, DOCK11, SH2D3C, ATRAID, RASGRP2, HNRNPH2, NDUFS5, GRAMD1A, COX6A1, U2SURP, NUB1, U2AF1L4, HLA-DPA1, ATP6V1B2, RPS6KB2, NF1, PABPC4, HSPB1, RPL27A, UBLCP1, SAP18, DNAJC8, IMPDH1, ACTB, UNC119, YWHAB, NDUFA5, OAS1, NDUFA8, COX7A2, TYMP, MYL12B, MRPS5, UBE2N, CASP1, SSR2, RPLP2, TMED2, TSNAX, VPS29, RNF166, PSMC4, CD37, CSF1R, RPS3A, TSC22D3, TCF7L2, GBP2, STX7, CXCL16, TMUB2, CD36, VSIR, LST1, CPQ, UBA52, RAB8A, STK17B, SNX6, PABPC1, RER1, DDAH2, RPL10, LYPLA2, SLC25A5, RPS2, TIMM10, ARPC2, RPL31, LRRC25, PLXNC1, CWC15, PFN1, CYC1, MT-ND5, HLA-F, RPL41, PCGF5, SNRPB2, ZNG1B, RHOA, DNASE2, RPL5, FKBP1A, NUCB1, HSBP1, SHARPIN, RAD23A, YAF2, XRCC5, SEC11C, LAMTOR4, CNOT1, LAPTM5, DDOST, LAPTM4A, ERCC1, TMSB10, NTPCR, CYCS, ARHGEF1, MXD3, CIRSR, PRDX6, VMA12, CALM1, RPL36, RAB7A, RPL19, CAPZA2, CCT4, ITGA4, NCBP2AS2, RPS16, CLNS1A, RPL7, PSMF1, CSTB, DECR1, POLR2E, WDFY1, ARRB2, TESC, TXNL4A, ZEB2, PSMB9, SYPL1, YIPF6, CIB1, BID, HLA-DPB1, S100A8, NDUFA12, TMEM147, MIEN1, RANBP2, TRA2A, RPL23A, CD93, SSH2, SAP30BP, PHF19, C5AR1, CST3, COX8A, FXYD5, ZFAND5, RAPGEF1, CDKN2D, MYCBP, IDI1, DRAP1, HNRNPK, EEF2, NFKBIZ, GET3, ARHGAP4, PFDN5, MT-ND2, TM7SF3, RPS7, ANXA5, BLOC1S1, EIF3G, YWHAH, RPL14, ICAM4, NDUFAB1, ICAM2, TFEC, DDX27, DCTPP1, RPS9, TPM1, DCK, ATP6V1H, CNIH4, GIMAP7, PRMT2IP, UBQLN1, SNX3, ANKRD28, NDUFA13, TNFRSF1B, RPS5, RPL18, RPL9, RPS25, CYRIB, NDUFA1, HPRT1, SERBP1, RSL24D1, PTGES3, HSPA8, PSAP, GBP4, DDB1, MS4A7, MCEMP1, RPL18A, TAF15, SUPT4H1, SNRPG, RPL21, BRK1, ABCF2, PCMT1, RAP1B, HNRNPA1, ALDOA, POP4, CRIPT, SNX2, IFITM2, MTCH1, ZNF524, LILRA1, HLA-E, FAM50A, ARHGDIB, CCT5, TPM3, LMAN2, RPL36AL, UBE2L3, SON, MYO1G, MEAF6, PPM1N, RNF13, ATP6V1E1, ACTG1, PPP1CA, RNH1, KDM1B, POU2F2, SMAP2, EIF4A1, SKP1, FASTK, MICU2, DUSP3, KDSR, PSMD6, VAMP5, RPL37A, POLR2I, LSM4, TUBB4B, SAT1, PARP11, RAB11A, XRCC6, RPL35A, PIN4, GMFG, ITGB2, SEC11A, COTL1, MGST3, SLC40A1, SNU13, PRDX1, DCTN2, MAP3K5, ARPC5, ERH, PSME1, ITM2B, RAB2A, RPL7A, SLC7A7, PDCD6IP, VMO1, LETMD1, PLAGL2, PTPN6, TMSB4X, C1QB, COMMD7, EIF1, CMTM6, ISG20, CTSC, ARPC3, CUX1, ABI3, RPL6, UBAC1, GSTK1, NUMB, CDH23, CDKN1C, HYCC1, CCDC124, SRP14, PYURF, NAGK, PSMA4, UBE2E2, ARF6, LTB, SERF2, CCNI, ZNF106, PPP2CA, UQCR10, MTPN, HLA-C, HCLS1, RPS4X, SEC14L1, CIRBP, N4BP2L2, RUNX3, SMIM11, RFK, LIMD2, ICAM3, PLAUR, PRDX4, ALKBH7, SF3B1, SPN, ALDH1A1, LYST, MORF4L1, TINF2, APOBEC3C, MOB1A, ZNF706, ARL4A, SCARB2, P2RX1, LILRA2, FPGS, SRP68, TGOLN2, HDAC2, FAM32A, TIMP1, C1orf162, BCL2A1, CKS1B, NACA, ATP1A1, MRPS10, GPSM3, KLF3, DSTN, ATP6AP2, OAZ1, RPL30, PPP1R11, MEF2C, WAS, RETN, FTH1, SDF4, SF3B2, MMADHC, RAP2B, TMEM131L, TADA3, SNRNP35, CIAO2B, BAX, ADA, ST13, CDC123, LGALS9, TYROBP, EIF2B1, WSB1, SF3B4, NUDC, CCT3, C2orf68, BTK, UBC, IFITM3, PTMA, CDC42, MCEE, SLC66A3, CAPZB, B2M, HNRNPA1L2, RPS6, TRAPPC4, CORO1B, RAD51C, RPSA2, CDK11A, AIF1, TNRC18, LY6E, PCNP, FTL, GUK1, MAD1L1, HERPUD2, JUNB, RPL26, ATP5MK, PEBP1, DDX18, CLIC1, FCER1G, ABHD3, WDR70, FAM110A, ISCU, DCAF13, RNASEK, DOP1B, NDUFB5, TAGLN2, SNRPC, RPL27, CRIP1, CD300A, RPL23, LEPROTL1, ANXA2, RPS15A, PSMB6, ITGB1, TMEM80, MTMR14, EEF1G, SLC2A6, CD52, NDUFA10, NOL7, MYL6, PARP4, GPX4, CHLSN, ADISSP, SAXO6, UBE2V2, M6PR, SMARCC2, IFI30, IRF7, SLC43A2, TXNIP, HMOX1, VPS35, UBE2J1, HLA-A, CKB, ARL6IP5, MIS18BP1, LCP1, FAU, EAF2, PAIP2, UBE2I, CYBA, OPA1, PDCD5, CTDSP2, UBE2L6, CHMP4B, RAB4A, DUSP7, CFD, MT-CYB, KLF2, EMP3, RPS14, TBXAS1, PSMD4, TSPAN14, MRPL21, ARF4, TUBB, PPCDC, RPL8, HLA-B, S100A6, DYNC1LI1, VCPIP1, CCM2, SPCS2, MTSS1, HES4, SNX9, ABHD11, GDI2, SSBP4, VCAN, CTSS, ZMAT5, ATP5F1E, MTF1, CAP1, LSP1, CD53, S100A9, LPCAT2, AIMP1, PSMB8, PWP1, NAPRT, YWHAZ, INSIG1, VTI1B, FUS, NPC2, ZNF703, BIN2, CA5B, UCP2, RASSF5, TMEM134, PSMA7, EBP, CFL1, TSR2, NINJ1, EMC7, CHCHD2, RAC2, S100A11, FAM89B, SOD1, CARD16, HLA-DRA
Column: 41467_2022_30893_MOESM15_ESM.xlsx-rs12230244_CLEC12A-Genes
Caption: slightly different approaches to further strengthen our hypothesis that IFN activity is regulating the CLEC**12**  Supplementary Data 12

Genes (1665): CAPZA2, NARF, BAX, LGALS1, RNF168, EIF5, BANF1, TXNRD1, SSNA1, HSP90AB1, CCDC59, NAP1L4, NUDC, MAP3K2, SNRK, TTC14, RPA3, GBP5, ADSS2, RER1, POLR2J, SRM, MX2, LDLRAP1, RBM8A, ZKSCAN1, PGK1, FOSL2, SAT2, SSBP4, CBX1, MITD1, TZMP1, C14orf119, HERC6, PYURF, ANXA5, UBALD2, TTC1, HP1BP3, USP47, CSNK2B, NDUFB7, SORL1, CHTOP, GPSM3, TRAPPC6A, TRAPPC1, RPL17, UBL3, TTC39C, DNPH1, PHF14, NUCB1, REL, GSTK1, PSMA4, DUSP2, POLR2A, MARCKSL1, FYB1, ARID5A, IKZF1, RDH11, EHD4, ATP5F1E, GADD45A, ADTRP, PIK3IP1, DPM3, MED30, SNX9, SLC25A5, CKS2, CENPC, RAP2B, OAS3, RNF125, IGBP1, ZBED11, FNTA, CRIP1, ORMDL2, DBF4, NDUFS6, SH2D3A, GPANK1, TBCC, LYAR, CD83, RALGAPA1, ADD3, RBM38, IFITM2, UBC, SPCS2, TUBA4A, RGL4, TRIM56, HBB, KLF3, APLP2, DPY30, TWF2, SLC39A10, TNFSF10, MRPS16, CD52, ARID5B, UCP2, RPS16, ECHS1, CD3E, NDUFB3, GLRX, H2AZ2, BATF, COA6, YWHAB, LYSMD2, ZNHIT1, OGFR, METTL23, EIF4E, YWHAZ, MRPL36, BRD7, FAM107B, POLD4, UBQLN2, POLR2I, C12orf75, GPX4, TSLIG1, RPS3, DDX3X, MFHAS1, DEAF1, SMDT1, IRF2BPL, RAB5C, PCMTD1, AKAP13, FMNL1, C19orf25, GSTO1, NDUFA3, BTG1, SOD2, PIK3R1, APOL2, PTPRCAP, YBX3, RBMS1, PPM1K, SCP2, ICAM3, RPL7A, RBM39, PDCD4, NIBAN1, MTLN, GYPC, GATA3, DDX24, KARS1, MCL1, GCLM, CLEC2D, ZNF24, SDF2L1, DHX36, RASSF5, BCL7B, PBXIP1, STX11, ZNF22, HSPB1, YWHAH, FBXL15, ROMO1, PSMC3, CD69, JOSD1, COX5A, PRMT9, CCNH, EFHD2, DNAJB6, DOCK8, IL10RA, CCDC57, STRAP, MRPS34, LCK, PURA, RAD21, KRT10, RPL22L1, CD37, REEP5, LDHA, SKIL, CFDP1, PTGES3, CLIP1, CREM, SNX17, PARK7, SMARCC2, RPS7, UBE2I, SERPINB1, CD247, NAP1L1, NHLRC3, NDUFC2, ATP5MC1, CUTA, VMP1, FCMR, PET100, UQCR10, STAT5A, ENO1, FNBP1, ANXA2R, S100A11, G3BP2, SSBP1, PSMD4, MGST3, MYL12A, COX6A1, CCNL1, PPIL4, CXCL1, ARL6IP4, USP16, ABHD14B, RANBP2, HSPA8, LSM6, GABARAPL2, NFE2L2, IFI44, RPL9, GIMAP2, GABARAPL1, LGALS3, SLA, EPSTI1, DNAJC8, NOSIP, MKKS, S1PR4, C9orf78, ITPKB, PARP14, CLNS1A, MRPL33, MGAT1, PPP1R7, SF1, H2AZ1, LAPTM5, SRSF5, MRPS33, PGLS, PLEKHA2, MLEC, ARL14EP, MSL3, PTP4A1, PHF1, CCR7, NDUFA8, IFITM1, TM2D3, HLA-A, GNG2, ARHGAP30, MAST4, SNX3, MTIF3, RCAN3, TSC22D4, ARHGEF3, UBXN1, ORMDL1, XRRA1, HMGN3, CCND2, EIF1AX, ERO1B, SAMD9, PFDN2, DTX3L, RAB10, CIB1, CYBC1, GPRIN3, RPS4X, H3-3A, LAP3, GTF3A, CDC42SE2, AKAP9, PDK1, DCAF7, ITM2A, RHOF, ANP32A, POLR1F, PRMT2, NSMCE3, CMPK1, IL16, NXT1, ARHGAP4, TUBB, NAA38, OPTN, TSPO, HPS4, SLC25A37, DGCR6L, FAM162A, NFATC2IP, SYTL1, ELOVL5, CYBA, ZNF91, NECAP2, AQP3, ACTR3, ATP5MC2, NELL2, NSD1, GBP3, CD63, SYNRG, FAM133B, HEXIM1, PRR7, ARPC5L, CASP1, CD53, RGS2, RBMX, SETX, NDUFB4, ECH1, ZPR1, LAPTM4A, VPS13C, ZFP36, CXCR4, SRI, USP36, IL32, ETHE1, NARS1, CALCOCO2, FCER1G, TMBIM6, TRAPPC2L, BAZ1B, MYADM, MAT2A, EIF2S1, CNBP, ST3GAL1, LUZP1, FTH1, TREX1, PKIA, INTS10, C1orf56, TMEM59, HCST, CCND3, GSPT1, ANAPC11, FHIT, TAOK3, MBP, STAG2, STAT1, ANP32E, JAK1, MAP1LC3B, HSPH1, GNL1, PGRMC2, RPL7, POLR2L, UBE2D3, PSMB3, SBDS, CFAP20, KLRB1, B3GAT3, RPLP1, REX1BD, MRPS5, RTF1, MT-ND5, CBLB, VPS36, KRCC1, CARD8, CTSW, DNAJC1, TMEM50A, GZMM, BICDL1, ARGLU1, TRAM1, NDUFB2, CXCL3, RNPS1, H3-3B, SMIM7, LMAN1, AKIRIN1, LST1, NDUFA13, LEPROTL1, OSTC, SLC7A5, TPM4, OST4, DGUOK, RAPGEF6, IAH1, BIN1, IFIT2, SLCO3A1, OARD1, GIMAP4, DTNBP1, SNRPB, PPP1R2, STAT5B, NEMF, PGAP1, STMN3, IFI44L, CYTIP, AMD1, STMN1, RPS3A, BLOC1S1, PAXX, SDAD1, SRP19, ATP6V0B, S100A4, FKBP3, NHP2, TAPBP, HNRNPF, SURF4, DDX46, CMSS1, MRPL41, RHOH, TMEM230, CITED2, RPLP0, CFLAR, BBLN, RALA, RPS8, TRIM38, SRGN, CCL2, DNAJC19, CBX6, HNRNPD, EDF1, ZNF224, ATP5IF1, STAT2, PSMA7, BTN3A2, BCAS2, YEATS4, HBP1, TGOLN2, ZNF331, HNRNPA0, NDUFAB1, BIRC2, PSENEN, PSMB6, NR3C1, RILPL2, PAK2, ANKRD36, STING1, ZNF267, CDC26, SRSF6, GMCL1, VSIR, IFI27L2, LY6E, ATP5MJ, PLEKHB2, CHD4, LSM7, TIFA, AHNAK, EIF2S2, LINS1, PPIB, CANX, KAT6A, LRRFIP1, TXNL1, PDAP1, GIMAP1, PDCD2, MLX, APRT, ERP29, CD59, PITPNC1, ISG20L2, SRSF2, CALM1, PHF20L1, S100A6, ELOC, SAMD9L, SMC4, FYN, XRN1, KMT2A, AP3M2, CHD1, FKBP8, C11orf58, SMIM12, GIMAP5, ARL4A, DYNC1I2, NR4A2, FLNA, N4BP2L2, BIRC3, MYL6, SSR1, NMRK1, SMC3, ZEB1, TSPYL2, ICOS, NOP58, TNRC6B, ZNF394, ATF7IP2, GTF2H5, ACAP1, ZC3H7A, FKBP2, GRK6, FUS, SLC2A3, DBI, PSMD11, EIF1, TMEM134, CCNG1, POLR3E, BEX3, CEMIP2, TPRKB, NELFE, PRKX, HSBP1, TPR, NOP10, BTG3, BACH2, EIF4A3, SPCS1, SF3B1, SAMSN1, LGALS8, RAP2C, SUMO3, ARAP2, RGS10, SRSF7, GBP2, MT1E, RPS6KA5, ATXN7, REXO4, ZNF75A, C2orf68, PIM1, JPT1, STK4, ERH, ZNF791, LITAF, PHLDB3, TOB2, TSC22D3, RAP1B, SELENOF, ELK3, DCTN6, ISCA2, ACTB, STK17B, SUPT4H1, TPP1, METTL5, EIF3K, MRPL34, RPL5, PASK, MYG1, CSDE1, MAGED2, SLC39A8, XRN2, CORO7, BTN3A1, EIF3H, RPL10A, NUDT4, CTSB, KRTCAP2, TMC8, HNRNPH1, POLR1H, RPS19, CIAO2B, SP140, TRIM13, AIP, EPRS1, MAT2B, YPEL5, RPL3, MRPL51, NCK2, REXO2, NDUFAF3, CBX3, FOSB, RELB, TRMT112, COPS6, APOL6, LARS1, ATP6V0E1, CCDC167, XBP1, EEF2, NT5C3A, TIMP1, PAIP2, TNFRSF18, FAM50A, IFRD1, COX7A2, SEPTIN1, XRCC5, RPS6, NDFIP1, JUND, LDHB, MOAP1, SCAF11, PLAAT4, SPTBN1, ANXA6, PYHIN1, NPC2, ID2, SYNE2, LAMTOR4, CSK, COX4I1, DENND2D, NDUFB10, ODF2L, MRPL18, PARP1, YME1L1, LBR, CMPK2, ASF1A, KLF6, ARLN, MYC, MKNK2, CEBPZOS, ARPC3, PRDX1, RAC2, BAG1, SYNGR2, GADD45B, IVNS1ABP, OCIAD2, GPI, UPP1, PBX4, TRADD, PDCD6, PRPF6, LBH, PPP2CA, STAT3, RSAD2, TAP1, SIGIRR, ZNF302, KDSR, TMEM219, RPS24, CKLF, TYMP, MRPL14, YIPF5, EMD, PRR13, CCL3, PHYKPL, IPCEF1, PPP1R15A, HIGD2A, RPAP2, MRPS21, CMTM8, CTSS, COTL1, NSD3, CD44, CFAP97, TNIP2, RASGRP2, PTGER4, TMPO, SIK1, LIMD2, EIF2AK2, RBBP7, ATP1A1, IER5, RBCK1, CDC37, SH2D1A, LRP10, SLC30A7, GBP1, ADAR, ENSA, EIF1B, TSPYL1, PFDN4, SLIRP, SUN2, NEDD8, SDCBP, VAMP2, NRDC, LUC7L3, TCF25, MRPL57, HERPUD1, SYTL3, NDUFA11, TLE4, PDE4B, UBE2B, OSBPL8, NDUFV2, KPNA2, CALM3, AIF1, LSP1, PSMA1, HNRNPA1, GRPEL1, GLIPR1, GTF2I, EIF6, EIF3A, LYST, NICOL1, APOL3, ARRDC2, PHLDA1, B2M, RPL4, RBM3, SUPT16H, RRP7A, GPR155, CHMP5, IL1RN, PPP1CB, RPL15, TMOD3, LMNA, RESF1, CTDNEP1, C1orf162, AZI2, DYNLT1, HNRNPC, NDUFB1, GSDMD, EXOSC8, USF2, SLBP, COX5B, SATB1, HELZ2, PRDM1, SMIM11, TMA7, TMEM245, MT1X, SIRAL2, HAPLN3, RPL14, IFIT3, CCDC66, SERTAD1, SNAPC1, HM13, PSME1, MRPS14, EIF3F, SESN3, DHPS, PRELID1, GADD45GIP1, CIRBP, CLN8, PNKD, ZFP36L1, KDM6B, DNAJB1, PHF11, MRPS18B, SMAP2, ZFP14, PSME2, SETD2, TOMM20, CAMK4, LSM4, ANKRD12, MT-CYB, ANP32B, LPAR6, MORC3, RNF149, FLOT1, HIVEP2, LYRM2, ETV3, IER2, TMEM160, CCDC88C, NAA10, GPR183, ERAP2, MEAF6, ERLEC1, ARHGAP9, NUCKS1, PTPN7, RIF1, TRAT1, CSNK1A1, CCT8, CYSTM1, EML4, HGSNAT, SC5D, MVP, LPIN2, ARMH1, ANK3, ODC1, PGAM1, PPP1R18, GSTP1, NUB1, SH3KBP1, DYNLL1, CD3G, SSR2, KRAS, DUT, MCUB, UPF2, MYLIP, CARD16, EBPL, SEC61G, U2AF1, NFKB1, RFTN1, POLR2K, JAK3, SIAH2, CLIC1, TMCO1, SRSF3, HNRNPDL, CYTH4, CD2, SH3BGRL, SNRPD2, EEF1A1, PNPT1, GNG5, TYROBP, METTL26, CDKN1A, TNFRSF1B, TUBB4B, RGS1, RSRC2, TNFRSF4, PSIP1, EPC1, JUNB, BST2, CDK2AP2, DDX17, IRF2BP2, RFC1, PDCL3, CNP, SPOCK2, EIF4G2, PDE3B, MRPS10, NMT1, INPP4B, ETF1, NDUFS5, ISG15, SH3YL1, TSTD1, MPHOSPH8, HIF1A, HSP90AA1, PKM, WDR83OS, RNF138, CLEC2B, CCDC69, PRDX2, CALM2, PSMD13, SRP14, ELF1, LNPEP, SOCS3, FAM174C, DDIT4, FSAF1, HLA-E, PHB1, SKP1, SRSF1, RAC1, MYL12B, LY96, LRCH4, MTERF4, FAM177A1, DEK, PHPT1, ILK, ARF6, PMAIP1, NANS, DYNLT3, CYCS, RNF213, DDIT3, SFPQ, PDCD5, SLC38A2, COX6B1, ARPC1B, KPNB1, IFT38, RPL13A, HIPK1, RPL6, UBE2D2, SH2D2A, RANBP1, PSMB8, LPIN1, B4GALT1, GIMAP7, ITGB2, SEPTIN7, NMI, SERF2, SELENOH, PSMB10, RNF5, CFL1, THYN1, PNRC1, MT2A, ALG13, TBC1D10C, APOLD1, SLC25A3, CACYBP, SLC25A6, PER1, ELL2, LSM2, TGFBR2, RASGEF1B, TRIM69, CHCHD1, ZFAND5, RPS26, DRAP1, MANF, UBE2S, TIMM8B, UBE2L6, ZBTB35, HSPA9, GDI2, GNLY, PSMD7, XAF1, TMEM106B, ZC3H8, LSM10, MICOS13, HNRNPUL1, IFIT1, TSHZ2, ZNF207, LTB, CD96, PFN1, NDUFS2, FBLN5, TRIM14, NUDCD2, PNISR, DNPEP, DUSP1, UAP1, MAPK1IP1L, VOPP1, DAD1, SUMO2, NUDT5, IFNAR2, COX7B, TMSB10, NFKBIZ, GBP4, NSMCE1, RPL10, PAG1, TNIK, FBXO34, CSTB, RDH14, ATP1B3, UBAC2, RPL37, CCL20, PSMB9, PIN4, PPP4C, PLK3, RPSA, GOLGB1, SNRPD3, CD46, GIMAP6, SELENOT, TMEM243, TMEM204, SFXN1, MKRN1, JUN, SAP18, P2RY8, RBM6, ATP5MF, SELENOM, HLA-B, DNMT1, EIF4A1, FTL, ISCA1, GPCPD1, S1PR1, THOC2, RBPJ, TGIF1, TALDO1, DDX5, PTPRC, ARL6IP1, CHRAC1, C16orf54, TNIP1, OSER1, DDX1, ID3, IMP3, NUCLEOLIN, CNIH4, SHFL, ERICH1, UBE2A, KIF20B, GLOD4, EMP3, IL4R, RBIS, CXCL8, ARRDC3, PLAC8, SUMO1, YPEL3, BCL2A1, TMC6, DYNLRB1, CD47, ANKRD49, HSPA5, NDUFAF8, SSR3, SON, TAF4B, SUB1, NDUFA1, WIPF1, PRR4, RPA2, C8orf33, HERPUD2, IRF2, GAPDH, BNIP3L, SPTY2D1, CREB1, IFT25, PABPC1, PIM3, TRAF3IP3, MT1F, HECA, MPRIP, CXCL2, DNAJB9, SELENOK, HTATIP2, CNN2, ITM2B, ARHGAP25, THEM4, SOCS1, THOC7, SEPTIN6, DGKZ, EIF5B, CSGALNACT1, PDIA6, CORO1B, RPS4Y1, JMJD1C, AZIN1, CLK1, RNMT, FAM53C, TRIP11, CYSLTR1, THRAP3, TUBA1B, DNTTIP2, POU2F2, EPB41, LAT, CD48, ISCU, NSL1, CCDC90B, PRNP, EIF3D, PPCS, NME3, NACA, MPG, ABRACL, PSMA3, TNFRSF25, SNRPE, VIM, SKAP1, CHMP2A, ZMAT2, RAD23A, CSRNP1, CASP8, IDI1, IL7R, RSRP1, PRKCB, SUMF2, PELI1, ACTG1, TMEM256, NABP1, PDIA3, TLE3, SDHD, TRMT13, CREBZF, TAF9, TXN, ATP6V1E1, NRBF2, JMY, TGFB1, TBCA, IDS, EIF3J, UBE2V2, MRPL52, PFKFB3, VPS35, MT1G, TXNIP, N4BP1, MAF1, KCTD20, ATP5PD, ATRAID, AURKAIP1, RORA, PCBP1, SEPHS2, AP2B1, DDX18, RBL2, CLDND1, LDLRAD4, CD164, H4C3, COX16, CDKN2D, ZNF292, PRDX5, DUSP4, FLT3LG, RNASEH2C, MRPS6, CCDC85B, HMGB2, RABAC1, AP2S1, ATP5PF, SET, COPZ1, TMEM208, SHPRH, COXFA4L3, BRD2, RNF19A, ANKZF1, PTPN1, RBX1, TENT5C, MIF, RPL23, ATF6B, UQCC2, SCAMP2, ARHGEF1, COX14, CCDC107, MZT2B, ATOX1, LYPD3, FGD3, C12orf57, MRPL20, OAS1, BCL2, DARS1, HNRNPR, ABHD17A, ARF4, MPC2, PPP1CA, DMAC1, NFKBIA, MAPRE1, IFI35, GMFG, NR1H2, CELF2, EPM2AIP1, IFI6, ABLIM1, WSB1, PSMG2, RPSA2, DDX27, CBX7, SAT1, SEC11A, SH3BGRL3, COX17, MTRFR, ISG20, TMX4, HDAC1, LYZ, NOL8, IFNAR1, XPA, RAN, JAML, HLA-DRA, IFIT5, PIM2, MPLKIP, RPS19BP1, YPEL2, MRPL43, ANXA2, ALDOA, CMTM6, COMMD3, LAMTOR2, SYAP1, PRXL2C, ITGB1, RPS20, CNIH1, BLOC1S4, ARL4C, TLE5, RSBN1L, ARHGDIB, ORAI1, NFKB2, OCIAD1, ARL2, MFNG, MSN, RGCC, MRPS31, PSMB1, CTCF, IER3, PRDX3, JMJD6, PA2G4, ETFB, CHD2, CD27, DECR1, WDR54, ATP5ME, SERBP1, TRABD2A, ELOB, FOS, FDPS, RPS27L, ATP2B1, SERPINB9, SUZ12, ZNF101, ARL6IP5, CTSD, BZW1, SNRPG, SRSF4, VAMP5, INSIG1, KTN1, IL1B, TMED9, NKG7, S100A8, RNF187, CXCL5, TCEAL8, RALBP1, CAST, NDUFC1, FKBP11, A1BG, MAL, IL27RA, DNAJA1, METAP2, TMEM258, ATP5F1D, COA4, IRF7, MORF4L2, DDX21, VTI1B, CORO1A, HLA-F, EIF3L, IL2RG, PLSCR1, PMEPA1, TARBP1, RIPOR2, MX1, NXF1, STAT4, SRP9, DENR, SP100, AKR1A1, VPS37B, ATP6V1F, CEP135, CAPN2, PNPLA8, EIF4B, SP110, MGAT4A, IRF3, ZC3H13, SELL, NDUFB5, ZC3HAV1, TRAF4, DGKA, NSRP1, PLAUR, HECTD1, CMTM7, CHCHD2, YIPF4, RAB22A, TMED2, NASP, CRLF3, ANXA1, SMCHD1, CCDC25, SNX20, IRF1, GRAMD1A, STK17A, ANXA11, KDELR2, MYO1G, DOK2, IL2RB, GPR171, ZBTB1, PARP9, S100A10, CPNE1, CDC42, ITK, TMEM147, SSH2, KIF2A, PPP2R5C, AIDA, PLPBP, ATP5MC3, CHCHD10, SCOC, SEC22C, YWHAQ, FOXN3, RNF181, S100A9, KLF13, TPI1, ZNF524, NINJ1, MAD1L1, PTMA, IRF9, BTG2, HMGN2, GPR132, JARID2, OXLD1, ARID4B, ARHGAP15, UBB, UBL5, NUCB2, KDELR1, CHURC1, BRI3, EVL, PDCD10, LPXN, USP10, TIMM13, CTSL, NDUFB9, EEF1B2, ANKRD44, LSM3, SOD1, RBM26, SNRNP40, MRPS12, LAMTOR5, RASGRP1, ERGIC2, KLF2, DDT, TBC1D15, COPS9, TNFAIP3, POMP, TCF7, GABARAP, SAMHD1, IFI16, SNRNP27, HERC4, TNFRSF14, TMSB4X, TAGLN2, HCLS1, EZR, TUBA1A, CHMP4A, PRKCH, IRS2, TNFSF13B, GNAS, FAAP20, OAS2, CD55, DCK, RBM23, TMEM179B, SLFN5, ZFP36L2, EIF2S3, BHLHE40, SUCLG2, TMEM126B, VPS28, SNX6, PDE4D, JAGN1, CHMP1B, C1D, TCEA1, ESD, HSPD1, PSMA5, CD7, TAGAP, BUD31, OASL, CNPY2, SRSF9, ARHGAP45, TM9SF3, UGP2, NDUFA6, RACK1, GPBP1, STOML2, ANKRD11, MRPS18C, GNAI2, SEPTIN9, WDR74, ZNF638, POLR2J3, ATXN3, TOB1, CNOT6L, RCSD1, ARPC5, SARAF, COPE, GTF2A2, UBXN4, COX7C, OXNAD1, BAZ1A, CASP4, USP3, TMEM123, ALKBH7, CYTH1, WTAP, MIDN, SUDS3, THAP5, TIPARP, OAZ1, COQ10B, RNF139, SQSTM1, ZBTB20, CEBPB, DCXR, PHF20, CHST12, IMPDH2, TRA2A, MRPS11, HERC5, ATP5MK, PAFAH1B1, NDUFS8, ALOX5AP, EVI2A, MYH9, PRMT1, ZRANB2, CCL5, CAPZB, CCL4, TLK1, ZNF33A, COX8A, SDHA, HINT1, PIH1D1, BRD3, GTF2B, POLR3GL, SRRM2, ATM, TRIM22, PPDPF, BIN2
Column: 41467_2022_30893_MOESM8_ESM.xlsx-CD4T-Gene_symbol
Caption: MAST in each of the major cell types and their subcell types (Supplementary Data **5**)  Supplementary Data 5

Paper: PMC9174272 (part 4 of 10)
